Paper: PMC11928347
Gene lists read by software from the paper's tables and supplementary files (Rummagene). Names were converted to human gene symbols, whatever the organism studied; row order is not kept.

Column: 44154_2024_197_MOESM2_ESM.xlsx-Table_S2-Table_S2_Autophagy_related_DEGs_between_the_control_group_and_VCD_group
Genes (50): APOL1 ARSA ARSB ATG3 ATG4A ATG4B ATG7 BAG3 BAK1 BAX BCL2 BECN1 BIRC5 CASP3 CASP4 CCL2 CDKN1A CX3CL1 DAPK1 DAPK2 DIRAS3 EIF2S1 FAS FOS GAA GRID1 HDAC6 HIF1A HSP90AB1 HSPA8 HSPB8 ITGA3 ITGB4 ITPR1 MTOR NAF1 NAMPT NRG2 PIK3R4 PRKAB1 RAB1A RAF1 SERPINA1 SESN2 SQSTM1 TBK1 TNFSF10 TP63 TSC2 ZFYVE1

Column: 44154_2024_197_MOESM2_ESM.xlsx-Table_S3-Table_S3_Antibody_information
Genes (17): AKT1 ATG4A BCL2 BIRC5 CYP19A1 DDX4 FOXO3 GAPDH IGF1R ITGB4 LAMP1 MAP1LC3A NAMPT PCNA PINK1 ULK1 WT1
